Gene lists read by software from the paper's tables and supplementary files (Rummagene). Names were converted to human gene symbols, whatever the organism studied; row order is not kept.

Genes (9): KIF18A HAUS3 TRIP13 HAUS5 SKA2 SKA1 HAUS4 OR10A7 SKA3
Column: 41467_2026_79311_MOESM1_ESM.pdf-21-Gene

Genes (17): SKA1 MAGOH POLR2L MAD2L1 PPP1CB CSNK1A1 SKA2 OR10A7 HAUS3 TRIP13 KIF18A CUL3 PPP1R12A HAUS5 ANAPC15 HAUS4 SKA3
Column: 41467_2026_79311_MOESM1_ESM.pdf-22-Targeted_gene; 41467_2026_79311_MOESM1_ESM.pdf-22-Gene_identifier

Genes (74): BRD9 HAUS1 GPI WDHD1 ITGB1 MAP4K4 PAGR1 PGD PPP2R1A HAUS8 CENPW LSM10 SKA1 GRB2 CUL3 MAGOH GUK1 GMPS ARL2 HAUS5 PTPN11 PPP1R12A AXL ORC3 TUBB VRK1 CHMP7 TDP2 MAT2A NHLRC2 PDPK1 RBMXL2 SHOC2 KIF18A ELP1 SKA2 DNAJC9 KLF4 CTDNEP1 IPO13 PAXIP1 PPP1R2 DDX11 SMC4 KCTD10 TOR1AIP1 HAUS4 PFDN1 ITGB5 ASNS ZMYND10 TBCA HAUS3 RAD51 ESCO2 RRM2 DOLK ITGAV SIPA1L3 HSPA14 SEPSECS PPP1CB ENO1 VBP1 MCMBP GPX4 SKA3 PFDN5 B4GALT7 SPACA7 MBNL1 CSNK1A1 PPIB EIF2AK4
Column: 41467_2026_79311_MOESM21_ESM.xlsx-Data_S1B_SV_hits_counts-Unnamed_1

Genes (46): CLEC2A PPP1R8 ACTR6 MVK NRIP2 ADRB2 GNB3 RPRD1B ATP6V0C GABPB1 TEN1 CBFB ITFG2 TIGAR RAD9A COPS7A PEA15 ELOA ANAPC15 PPIE TRAF2 ENO2 MCRS1 TNFRSF1A B4GALNT3 NXT1 LPAR5 NOSIP IK DCLRE1B MYBL1 SCD KPRP LMNTD1 SREBF1 STIL TEDC1 SPRING1 PCIF1 WDR83 SCAP DHX35 SPX LTBR SLC6A13 HOXC8
Column: 41467_2026_79311_MOESM21_ESM.xlsx-Data_S1C_SL_hits_counts-Unnamed_1

Genes (14): SKA1 HAUS5 MAGOH PPP1R12A HAUS3 CUL3 HAUS8 SKA2 SKA3 HAUS1 KIF18A PPP1CB CSNK1A1 HAUS4
Column: 41467_2026_79311_MOESM26_ESM.xlsx-Fig_2-Fig_2A

Genes (9): CSNK1A1 TRIP13 OR10A7 POLR2L SKA2 PPP1CB CUL3 MAGOH PPP1R12A
Column: 41467_2026_79311_MOESM26_ESM.xlsx-Fig_S8-Viability_assay_assessing_fluoresence_intensity_corrected_for_background_intensity_and_normalized_to_OR10A7_control

Paper: PMC13782513
